Paper: PMC4986551
Gene lists read by software from the paper's tables and supplementary files (Rummagene). Names were converted to human gene symbols, whatever the organism studied; row order is not kept.

Column: supp_ddu520_ddu520supp_table1_A.xlsx-Details-Unnamed_4
Caption: Supplementary Data
Genes (784): CLCN4, ABCA5, PSMA2, RAB6B, NAPB, ATP6V1C1, AHNAK, GNB4, GFAP, HECTD1, DIRAS2, GAD2, ADGRB1, SLC14A1, ZMYND11, WDR7, ALDH7A1, CNTNAP1, DPYSL2, WBP2, CAPZA2, SUMO3, ASH1L, GMPPA, ASNS, RGS7, RPL14, E2F4, MINDY1, PLEKHB1, CHIC2, ASPA, ALAD, JAK1, VAMP4, PAPSS1, CD81, PSMC1, NRSN1, CMAS, VAT1L, RPS20, GLTP, TOM1, SCG2, OSTM1, CLCN6, MTHFD1, SNX6, PRKCG, ATAD1, FXYD7, ADCY2, CUL4A, SCN2B, HSPBP1, HDAC4, ADO, HDAC11, SMCR8, ERI1, SCAMP1, ASS1, IFRD1, GAPDH, REXO1, ATXN10, SPART, MFN1, SLC17A7, USP24, DDHD2, LIN7C, MAP6, SGTB, PRPF19, RNF130, NAPG, ZFYVE28, YOD1, CHIC1, ARHGAP44, ATP6V0A1, SMPD3, C5orf15, SYT3, LAMA3, ITCH, FSHR, ABCA2, NMNAT2, CHGB, TMCC2, SLC22A14, UBE2QL1, PTMS, GNPDA1, ACBD3, GLRX3, PREPL, CRYGC, LRRC57, SLC20A2, SERINC1, LRRC58, AP2S1, PLPPR4, ETF1, NEK9, IQGAP3, SEC14L2, SEPTIN6, RAD23B, MT2A, DYNC1H1, DESI1, NME1, CADM1, IRS1, PLPPR3, TPR, MEGF10, SYT5, USP9X, PAM, TRAPPC13, CWC15, STX1A, RPS17, WASHC4, UCHL3, HBD, COX5A, BASP1, DUT, RPL13A, CLTB, KIF12, FRYL, CHST1, MINDY2, CEL, GFOD1, SLC23A2, NME2, ZNF385B, PIP4P2, ATP9A, TKT, COL8A1, SRSF3, GBP7, LMBRD2, TRAPPC5, APPL1, MAGED1, LDHB, LSMEM1, EIF3F, TMEM179, SPTBN2, DNAJA2, GSTP1, MEGF9, CTNNB1, CNP, CRMP1, SZRD1, WDFY1, CEND1, VDAC1, ABHD16A, PPT1, RAB6A, SNAP25, CPNE5, STX12, CADM2, SLC6A5, RYR3, GABRA6, MGRN1, CRYAB, MUC6, RAN, ARL2, KLK2, CDH2, RPS12, DYNLL1, SCAMP5, SYT11, VTI1A, ASXL2, PRRT2, SLC39A12, ACSBG1, FKBP1B, UBA3, PPP3CA, COPS5, LAMTOR1, SLC45A1, ATP6V0A2, TPP2, QDPR, MLC1, TMUB1, PRUNE2, IBTK, MIOS, STMN3, TAGLN3, ABHD18, TMEM63A, MYH3, ZMYM6, ITSN1, AEBP1, EZR, ATP6V1F, ABCC4, TOLLIP, TAPT1, DGKH, LAPTM4A, ATP2A2, AGBL5, CAND1, SLC43A2, DHX37, PSMD5, EPRS1, TMEFF2, CAMKV, CLIC5, SBF1, ABHD17B, CTNND2, TRIM25, SLC6A15, SLC2A3, SLC15A1, TRAF3, PSMB2, ANKRD11, PFDN2, RFTN1, RPL4, HSPA12A, ACTRT1, PPIH, CCT6A, CACNG8, FKBP1A, RAP1GDS1, PJVK, CENPV, CHMP1A, FRMD4A, ABCG1, UCHL1, GAP43, NEFL, SYNPR, JPH3, IMPACT, DPYSL3, DNAJC10, USP5, MAPK3, ELMOD1, OAS3, NAP1L1, RPLP0, DZANK1, RPL27A, CEMIP, PCNX3, ATP1A3, OPALIN, SYT12, AP2A1, TXNL1, UBAC1, MIF, RPS26, SLC6A11, PURA, MECOM, RTN1, AGRN, LMBRD1, CMIP, PPP2CA, TUBB3, FGD5, KCNJ2, CADM4, NKIRAS1, SEPTIN11, KHNYN, FIS1, ATP1B2, WIZ, TUBB4B, NECAB2, UPF1, TUBB2A, UBE2O, H2AC21, TBC1D17, ELMO1, FARP1, PDK1, DNPEP, MRPL37, XPNPEP1, RPSA, POGK, RNF13, EPM2AIP1, VDAC2, ATP2C2, PSMA6, SEPTIN3, PTPRT, ATP6V1H, ALDOC, PKM, EFR3B, SEPTIN7, TMEM163, DNAJC5, SNCB, TGFBRAP1, SNX5, SNAP47, GPBP1, TPI1, ABCA3, CFAP36, UBQLN1, PHGDH, PLCB4, CUEDC1, DNAH1, LY6G5B, RPL24, ARHGAP26, PLPP3, CPSF4, MBLAC2, UBA1, HERC1, FAM131B, MAOA, SCAMP3, CDK5, PTPRJ, KDM7A, RBSN, ATP6AP2, GNB1, ME2, FRMPD4, DGKI, GTF2IRD1, PITRM1, AP2A2, OTUB1, SLC1A3, DNMT1, NMRAL1, GNG3, PEG3, ARID5A, H2AJ, VAMP1, SLC38A3, RPS3, GPM6A, ANKFY1, KPNB1, GPATCH8, OTOL1, PSMC2, TLL1, DARS1, HOMER1, CNNM2, MED12L, LRRN1, ATP2B1, SYT1, NPDC1, ATP2C1, GOLGA7, HMCN1, CCT3, KCNH7, DLG3, ATP1B3, MARCKS, SLC32A1, LRRC8D, H1-0, TALDO1, GMPS, STX1B, HPCAL1, ANXA5, SCCPDH, PCNA, SLC17A6, GPS1, SNTN, MACROH2A1, TRRAP, SNX3, GGA3, ASXL1, PCNP, BARX1, SDC2, TPRG1L, GABRA1, ATP1B1, GRN, GRIP2, TOX, KCTD9, NPC1, PRXL2A, STIP1, VCP, PPP3R1, VWA5B1, NEFM, MYO1D, IGF2BP3, DCUN1D1, ACY3, IPO5, TTLL4, CUL1, BSN, STAM, HBB, STXBP3, PIP5K1A, TRAPPC11, TTC7B, IL1RAP, STK11IP, VAMP7, UBQLN2, POC1B, PPIA, ZWINT, LYRM1, SIRT2, SYT2, ABCD3, SCN1A, ARF4, TET1, STXBP1, WIPI1, GDI1, CCT2, PLP1, RPLP2, CNR1, GOT1, FZD7, NSF, TTYH1, SLC8A2, PRDX1, DYNLT3, RPL15, CPT1B, MAP1A, PFKP, NSG1, OLA1, SNCA, ARPC1A, GSN, H1-1, PPP2CB, KCTD4, CEP170, HINT3, GLO1, HBP1, TTYH3, NDUFA8, SLC4A7, CDC50A, FZD1, GOT2, SNX7, ATP2B2, FASN, USP53, PODXL2, PMFBP1, DNAJA1, ARIH1, GPC5, TECPR1, PRMT5, FAM219B, PSMD8, USP33, RTCB, ITM2A, RAB11B, PLEKHB2, FLOT2, ATP6V1B2, GNG4, DHX57, GPM6B, PEA15, NAP1L4, KCMF1, TMEM63B, UBTF, CRADD, CCT7, PRPSAP1, CTXN1, DGKB, PSAT1, NCDN, H2AX, ANP32A, SPTBN1, ME1, TXNIP, RPS27A, MYH14, SLC38A2, HUWE1, ENO2, SPTAN1, DDX47, TOGARAM1, SOD1, MDH1, SLC6A1, CLIC4, FABP5, PTPRN2, KCNC2, ATP6V1A, NCALD, JAKMIP2, PEG10, UBASH3B, CFAP54, AQP4, VPS13B, JAM3, SETD7, INPP5A, PITPNA, CADM3, ENO1, HSP90AA1, SDK2, DUSP3, STXBP6, PLXNA2, GNAO1, ABCG4, GDA, BCLAF1, CYRIB, LAMP5, MAP6D1, CKB, PACSIN1, TOM1L2, TOMM40L, GJC2, BIRC6, CRYGS, PARK7, DCPS, VIM, RNF141, KEAP1, ADGRG1, TNPO2, ZDHHC9, BRAP, HNRNPUL2, KCNAB3, TFG, HEPACAM, FLOT1, ARFGEF3, WARS1, FOXN3, ADAM15, ATXN3, RPL19, IMPDH1, PPID, EHD3, VSNL1, YARS1, PEBP1, DHRS7C, EPB41L3, MROH2B, GALNT5, MAP2K1, DUSP16, TXNRD1, AMBRA1, TUBB6, COL11A2, ACTR3B, PTPRD, SKIC3, AUP1, ACSL6, PPP1CB, MAP1B, GLUL, PLCB1, ATP1A2, ALDH3B1, SQSTM1, ARL8B, SH3BGRL2, ANKRD46, SLC6A17, ZNF280C, RAB21, NUP93, RPS21, CNIH2, CLIP3, HSPA8, WRNIP1, EIF3A, MORF4L1, SLC3A2, SNPH, ESAM, ELAVL4, HPCAL4, TECR, GNS, PAFAH1B1, ADRM1, GJB6, TMEFF1, FSD1, COX7A2, CRIM1, ZFP62, CLTC, PTRH2, TRIM32, IMPDH2, LRP12, PSMD13, RPL27, H2AZ1, VPS45, POLE3, RPS10, PADI2, DNAH5, MOBP, LRP1, DPP8, MSN, SCAMP4, ALDOA, FBL, GRIN1, FN3KRP, SPMIP10, IFI30, CBLB, JOSD1, YLPM1, NRXN2, MBTD1, USP11, ITM2C, SYPL1, DDB1, PRRT3, NUP205, TMEM59, RPL7A, INA, PABPC1L2A, PSMB5, SCN8A, FAM114A1, RTL8B, SCN2A, UBE2E1, TIMM8B, ITM2B, NSFL1C, SYNM, TOP3B, ANKRD13A, VAMP5, DPYSL5, ATP8A1, AK1, HMOX2, SGTA, NGLY1, GNB2, NUTF2, TDG, SLC12A2, PDE2A, SMIM14, NEDD8, OGT, RPL9, ABCF3, CDK5R1, ANKIB1, RPL6, KIF1B, DAG1, ATRN, VAC14, PLD3, ELAVL2, NDFIP2, DCAF12, TUBA4A, CASZ1, USP6NL, COPS2, HPRT1, TMEM106B, ELAVL3, PCDHGC5, HCN1, AP2M1, PNMA8B, CCT8, USP14, PFKM, STX7, UBA6, UBE2N, ATP1A1, DGLUCY, H1-2, TOMM70, NAPEPLD, RDX, HCN2, ULK1, PPA1, CCNA2, PGAM1, H1-4, PPP2R1A, CUL5, CCL24, TUBB, BAG6, SKP1, COPS3, NISCH

Column: supp_ddu520_ddu520supp_table1_A.xlsx-Summary-Unnamed_11
Caption: Supplementary Data
Genes (710): NEFM, NSFL1C, RPL15, IRS1, CADM2, WIZ, PTRH2, AP2A1, POC1B, TMEM106B, SYT3, NEFL, NSG1, ATP8A1, NGLY1, SLC14A1, PPP3R1, RYR3, ARF4, SLC6A17, CADM1, DDB1, MECOM, PSMC1, HPCAL4, SCAMP3, MED12L, CNNM2, OAS3, HUWE1, SNCB, RPS17, ITM2A, HSPBP1, TTYH3, PARK7, TNPO2, DYNLL1, BAG6, ANP32A, LRP12, LIN7C, SMCR8, VIM, ZMYM6, HBD, PGAM1, CNR1, FZD7, CDC50A, COX5A, PCDHGC5, SMIM14, SYPL1, CCNA2, ZDHHC9, SCN8A, SPTAN1, VDAC2, RPS12, GSN, WRNIP1, ATP2C2, ME1, UCHL1, SYNM, PJVK, TRIM32, PTPRT, ZFYVE28, ATP2A2, PCNA, TOM1L2, CLIC4, USP11, ENO2, PRKCG, ADO, LRRC8D, FOXN3, NRXN2, ASS1, EPRS1, DYNLT3, UBQLN2, MDH1, FSD1, FZD1, PPP2R1A, VWA5B1, TPRG1L, USP9X, UBE2N, TTC7B, USP24, ABCA2, HPRT1, MAP6, CCT2, TMEM63B, CHIC1, TOMM40L, EIF3A, UPF1, HOMER1, FLOT2, TOLLIP, GPBP1, GDI1, SNX7, VAT1L, EZR, GOT1, RAB6A, NAP1L1, ATP1B3, ASPA, MIOS, DNAJC5, DHX57, ATRN, CRYAB, GAD2, LMBRD2, HCN2, ABCD3, CRMP1, TOGARAM1, IL1RAP, TKT, TBC1D17, GABRA1, SLC6A11, SCN2B, AQP4, MYO1D, EPB41L3, ABCA5, SLC38A3, YARS1, SDK2, HPCAL1, GLO1, SNPH, TMEM63A, SCAMP1, OGT, PEG10, NDFIP2, MT2A, APPL1, PRPSAP1, GOLGA7, KIF1B, PIP5K1A, AMBRA1, DNAJA1, VDAC1, DHX37, HSPA8, ABHD17B, LAPTM4A, RAD23B, AGBL5, MAP6D1, TTYH1, DCAF12, ATP6V1F, RAB11B, DDX47, ZNF280C, MRPL37, ELAVL4, WIPI1, HSP90AA1, AGRN, NUP205, TRAPPC13, CACNG8, PPA1, GNB2, STXBP1, ALDH3B1, TFG, TALDO1, TTLL4, ATP6V1B2, ELMO1, RPLP0, TDG, ITCH, MINDY1, HNRNPUL2, PLD3, DNAJC10, ME2, DARS1, STX1B, ELAVL3, GJC2, CLIC5, PIP4P2, JAM3, H1-4, RFTN1, PABPC1L2A, BSN, NAPG, DZANK1, SLC6A5, MARCKS, TXNIP, AP2M1, MUC6, SRSF3, HMOX2, PSMC2, EIF3F, KCTD4, PFDN2, DPYSL3, SPTBN1, FAM219B, GRN, ANXA5, SETD7, TMEFF1, PSMA6, ATXN3, PRMT5, VPS45, DCUN1D1, VAMP5, ARFGEF3, USP14, ENO1, H1-2, PPID, SZRD1, UBE2O, PPP2CB, FKBP1B, PDE2A, MROH2B, RTCB, MINDY2, SLC20A2, SLC3A2, GLUL, SYT5, TOMM70, ATP1B2, SLC43A2, POLE3, NUP93, BRAP, ATAD1, FBL, MFN1, GGA3, SKP1, PEA15, VCP, CADM4, PODXL2, STX12, RAN, TRAF3, PACSIN1, CCT8, GPATCH8, CASZ1, GLRX3, CLTB, PEG3, FRMPD4, UBE2QL1, RAB6B, DLG3, FRYL, LRRC57, SERINC1, MGRN1, UBAC1, DNAH5, AUP1, CUEDC1, RAP1GDS1, TAGLN3, PMFBP1, CUL1, NAP1L4, GRIP2, COL8A1, TIMM8B, ATP2B1, TPP2, ADAM15, DESI1, CEND1, RPL27A, SCN2A, TMEFF2, CAND1, PLXNA2, ESAM, ATP6V1A, GTF2IRD1, ABHD16A, FABP5, PADI2, LMBRD1, ATP6V1H, SKIC3, KDM7A, USP5, TMEM59, ASNS, RPL7A, CADM3, CBLB, RNF141, RPS26, CENPV, NSF, CLCN4, ABCG1, CLIP3, SLC22A14, PLCB4, GNG3, SNAP47, SNCA, TECR, CHGB, ITM2B, TUBB2A, PTPRN2, GDA, E2F4, TAPT1, UBA3, ELMOD1, NMRAL1, TOM1, VAMP4, ATP1A1, SEPTIN6, SLC1A3, RPS21, TET1, TUBB, UBASH3B, FKBP1A, CHIC2, HDAC11, IMPDH2, GAPDH, NAPB, STX7, REXO1, SLC6A1, RAB21, NME1, TRRAP, BASP1, PPP3CA, CTNND2, ATP6V0A1, NCALD, ABCA3, MIF, CDH2, GPM6B, OTUB1, WDR7, ACTR3B, RPL27, CTXN1, H2AX, DGKH, ACBD3, VTI1A, GMPPA, PLPP3, MEGF10, LRRC58, CKB, RNF13, SLC12A2, MYH3, LRP1, GAP43, NMNAT2, PSMD5, PRXL2A, GPM6A, BCLAF1, ITM2C, LYRM1, PAPSS1, CCT7, TMCC2, UBA1, MOBP, SLC4A7, PSMB2, JOSD1, STX1A, TMEM179, IFI30, MORF4L1, TOP3B, IQGAP3, EHD3, AHNAK, CPT1B, SCAMP5, COX7A2, HEPACAM, PITRM1, DPYSL2, LAMA3, DNPEP, PPIA, TUBA4A, GSTP1, ALDOC, CEP170, NME2, GNB4, PSMA2, ARIH1, PPP1CB, PURA, PLEKHB1, SEPTIN3, SLC6A15, DUSP3, PRRT2, HERC1, TLL1, RPL4, GMPS, KPNB1, SIRT2, CMAS, NISCH, ANKRD13A, NDUFA8, TUBB4B, PTPRJ, UBE2E1, XPNPEP1, ACSL6, PTPRD, TUBB3, CLTC, PLEKHB2, SEPTIN7, NKIRAS1, RPS27A, FASN, ACY3, CPNE5, KCTD9, IGF2BP3, DGKB, MACROH2A1, RPLP2, TRAPPC11, C5orf15, PCNP, DPP8, PEBP1, PSMD8, TUBB6, PDK1, KCMF1, NAPEPLD, ATP6AP2, GBP7, CRIM1, RPL24, ABHD18, ADCY2, SOD1, SLC17A7, ARL8B, NRSN1, ALAD, ABCG4, USP6NL, DGLUCY, KCNC2, DYNC1H1, INA, DGKI, RPL14, STXBP6, YOD1, ATXN10, RPL19, PNMA8B, ALDOA, ATP1A3, ARPC1A, RPS20, PREPL, PPT1, HSPA12A, RPL9, CUL5, SNAP25, ANKIB1, SCAMP4, PFKM, PRPF19, CEL, SYT1, CFAP36, SYT2, DDHD2, UBTF, COPS2, DPYSL5, CYRIB, BARX1, DNAJA2, EFR3B, USP33, PFKP, SLC32A1, POGK, ATP2B2, MLC1, SNX6, MAP1A, PPIH, RDX, PAM, SBF1, MAGED1, GLTP, CFAP54, ADGRG1, ZNF385B, IBTK, FARP1, WARS1, JAK1, DCPS, NPDC1, RPS3, CCT3, ARHGAP26, IFRD1, CCL24, COPS5, VAMP1, MEGF9, SUMO3, SLC2A3, FAM131B, SEC14L2, MAP1B, GJB6, NECAB2, FLOT1, MTHFD1, ETF1, PLPPR3, PLP1, SH3BGRL2, CDK5, MAP2K1, SCN1A, RGS7, RPL13A, SNX5, IMPACT, FXYD7, SDC2, H1-0, HECTD1, WASHC4, CNIH2, TMEM163, SLC23A2, ATP1B1, OPALIN, RTN1, STK11IP, ITSN1, GFOD1, SPART, TRIM25, GNAO1, ELAVL2, AP2S1, CHST1, PLPPR4, UBA6, KCNJ2, NEDD8, LAMTOR1, CDK5R1, VAMP7, FGD5, PSMD13, GNPDA1, PAFAH1B1, MAOA, ABCC4, ANKFY1, QDPR, SNX3, FAM114A1, JPH3, STIP1, MBLAC2, DAG1, SYNPR, BIRC6, ATP1A2, SLC38A2, SGTA, CLCN6, HBB, COPS3, MAPK3, WBP2, SYT12, RPL6, IPO5, SQSTM1, SPMIP10, CNTNAP1, LDHB, OSTM1, AP2A2, SLC15A1, DUT, ARHGAP44, ATP2C1, SLC17A6, ANKRD46, GRIN1, PHGDH, VSNL1, TPI1, KLK2, DNMT1, SEPTIN11, MYH14, ASXL1, SMPD3, VAC14, PITPNA, TRAPPC5, ASXL2, SLC39A12, PTMS, GNS, TXNL1, ALDH7A1, DIRAS2, UCHL3, ADRM1, LAMP5, ATP6V0A2, SNTN, ZWINT, FIS1, PPP2CA, SLC8A2, IMPDH1, PSAT1, ATP9A, CTNNB1, TGFBRAP1, HCN1, CAPZA2, SYT11, ADGRB1, GNB1, TXNRD1, CNP, PSMB5, RNF130, INPP5A, MSN, LSMEM1, ATP6V1C1, SGTB, RPS10, STXBP3, PRDX1, SLC45A1, ACSBG1, PRRT3, CMIP, KCNH7, RPSA, GFAP, DHRS7C, PKM, NCDN, TMUB1, GABRA6
